Source: Rummagene, which extracts columns of genes from supplementary tables. Genes are given as human symbols even where the study used another organism, and not in the table's order.

Genes (10): C3, C4A, C5, C6, C7, C8A, C9, CD59, CFB, CFHR2
Column: dc180699.nxml--Protein
Caption: were individually included in the time-to-event analysis for each outcome of ESRD or death (**Table 3**)  Association of individual complement proteins C4, C8, CD59, and FHR2 with ESRD or deathHR (95% CI)ESRDC4C8ACD59FHR2Death

Paper: PMC6196831
